Paper: PMC11559180
Gene lists read by software from the paper's tables and supplementary files (Rummagene). Names were converted to human gene symbols, whatever the organism studied; row order is not kept.

Column: 12885_2024_Article_13062.nxml--Gene
Genes (9): IL6, CSF1, TXNDC5, CAMP, PRKACB, SOD1, GDNF, IL1B, GAPDH

Column: 12885_2024_Article_13062.nxml-Table_7-Unnamed_0; 12885_2024_Article_13062.nxml-Table_8-Unnamed_0
Genes (7): TXNDC5, PRKACB, GDNF, CSF1, IL6, CAMP, IL1B
